Paper: PMC4382923
Gene lists read by software from the paper's tables and supplementary files (Rummagene). Names were converted to human gene symbols, whatever the organism studied; row order is not kept.

Column: ncomms7741-s6.xlsx-Sheet1-Unnamed_1
Caption: Supplementary Data 5GRACE mutants with strong defects in filamentation in response to serum
Genes (37): ALG11 AQP9 ARF4 CCT2 CCT6A CCT7 DDX19B ENO1 EXOC3 GSC HMGB1 HSPD1 MAS1 MCHR1 NOP58 PMM1 PREB PWP2 RPL28 RPL5 RPN1 RPS20 RPS21 RPS5 RRN3 SCARB1 SEC24B SEC61A1 SMC5 SNRPD3 TCP1 TIMM23 TTC4 VPS35 VPS53 WBP1 ZNF787

Column: ncomms7741.pdf-7-PMM1
Genes (7): ALG11 ALG12 ALG8 DPAGT1 DPM1 RFT1 WBP1
